Paper: PMC12721103
Source: Rummagene, which extracts columns of genes from supplementary tables. Genes are given as human symbols even where the study used another organism, and not in the table's order.

Column: peerj-13-20499-s002.xlsx-GSE169568_filter-Tag
Genes (448): ABCA1, ABCB1, ABCC1, ABCD1, ACLY, ADI1, ADRA2C, AGAP1, AGAP6, AHSP, AIM2, AMN1, ANKRD22, ANP32A, ANXA3, APOBEC3A, APP, ARG1, ARHGAP11A, ARHGAP25, ARK2C, ARL4A, ARMC8, ARMCX3, ATN1, ATP11B, ATP2A2, ATP2C1, ATP5F1E, ATP5MJ, ATXN2L, AUTS2, AXIN2, BAG3, BATF2, BCL9L, BCOR, BHLHE40, BLOC1S1, BLVRB, BMX, BOLA2, BRD1, BRD10, C10orf105, C1GALT1, C2orf76, CA1, CA2, CABIN1, CACNA1E, CALHM6, CAMK1G, CAMP, CAPRIN1, CAPZA2, CARD14, CARS2, CASP3, CASTOR1, CCDC167, CCNT2, CCR3, CCZ1B, CD164, CD3E, CD4, CD52, CD58, CD9, CDC20, CDC42BPB, CDC42SE1, CDK11B, CEP68, CHCHD1, CHI3L1, CHST7, CKS2, CLC, CLEC12A, CLEC4D, CMBL, CNIH4, CNOT3, COG3, COMMD6, COPS2, COX14, COX7A2, COX7B, COX7C, COXFA4, CPA3, CRACDL, CRAMP1, CREBBP, CSF2RB, CST7, CTCF, CXCL8, CXCR2, CYSTM1, CYTH3, DACH1, DAPK1, DBI, DBP, DCK, DENND11, DGKA, DHX9, DIP2A, DMXL2, DNAJC25-GNG10, DOCK10, DPYSL2, DVL3, EAPP, ECHDC1, EDEM3, ELAPOR1, ELAVL3, EMB, EP300, EPB41, EPB41L3, EPHB1, ERGIC2, ETS1, EVI2A, F13A1, FAM50B, FAR1, FCGBP, FCGR3A, FCRL3, FCRL6, FEM1C, FEZ1, FMNL1, FOS, FOXK1, FPR2, GADD45GIP1, GALNT10, GALNT14, GATA2, GATAD2B, GBF1, GIMAP2, GIT2, GMFB, GNAQ, GOLM2, GP6, GPR162, GPR65, GPR68, GPR84, GSAP, H2AC20, H2AJ, H3C13, H3C4, HAT1, HBD, HBE1, HDC, HDGFL2, HEBP2, HERC3, HINT1, HIVEP3, HLA-DRB5, HM13, HNRNPCL2, HNRNPH1, HNRNPK, HOXC10, HP, HPN, HPS3, IARS2, IER5, IFI27, IFT70A, IGFBP1, IREB2, IRF2, ITGA2B, ITGB3, ITLN1, ITPRID2, JAK1, JAK3, JARID2, JCHAIN, KATNBL1, KAZN, KCNG4, KCTD7, KDM5C, KIDINS220, KIF27, KIFAP3, KLF13, KRT3, LARP4, LENG8, LGALS3, LGALS9, LGALS9B, LILRA1, LILRA5, LPAR6, LPIN2, LRATD2, LSM3, LSM6, LSP1, LTBP3, LY96, LYPD2, LYSMD3, MAGEE1, MAP2K1, MAP3K8, MAP7, MAT2B, MAZ, MCEMP1, MCTS1, MECP2, MICAL2, MID1IP1, MIDEAS, MMP9, MORC3, MOSPD3, MPEG1, MPLKIP, MPZL1, MROH8, MT1E, MT1G, MTCL2, MTM1, MTMR12, MYC, MYLK, MZB1, NAA38, NAAA, NBPF14, NCOA6, NCOR1, NCR3, NDUFB3, NDUFS4, NLRP1, NME2, NOLC1, NQO2, NR1D1, NR2C2, NRSN2, NUP153, NXT2, OAS2, OLFM4, OLIG2, OPLAH, ORM1, ORM2, OSBPL8, OSM, P2RY10, PACS1, PACSIN1, PDCD10, PDE7A, PDPK1, PECAM1, PELI1, PET100, PFDN5, PHF5A, PHLDB1, PI3, PID1, PIK3AP1, PIK3CB, PKP2, PLAGL1, PNMA1, POTEE, PPDPF, PPP1R9B, PRDM8, PRDX4, PRF1, PRNP, PROSER1, PRRC2C, PSMA2, PSMA6, PSMC4, PTGDR, PTGDR2, PTGDS, PTGER4, PTMA, PTPRC, PTRHD1, PYGO2, QKI, QSOX2, RAB33B, RABGEF1, RANGRF, RASGRP4, RAVER1, RBX1, RELA, RGL4, RIN2, RNASE2, RNASEH2B, RNASEH2C, RNF187, ROCK1, ROPN1B, ROPN1L, RRP1B, RRS1, RSL24D1, RSPH3, RTF1, RTL8B, RTN1, RWDD1, S100A12, S100A8, S100P, S1PR1, SAMD1, SCAF1, SCAF4, SCAF8, SCX, SF1, SF3A1, SF3B2, SGK1, SH2B3, SH3BP1, SIDT1, SLBP, SLC15A4, SLC26A8, SLC39A6, SLC45A3, SLC71A1, SLC7A3, SLFN5, SLIRP, SLPI, SMARCD3, SNRPG, SNTA1, SNX1, SNX16, SP2, SPCS3, SPOCK2, SPON2, SPP1, SRSF11, SSBP3, ST6GALNAC3, STK35, SUB1, SUMO1, SUN1, SUPT6H, SWAP70, SYN2, SYP, TAF4, TAF6, TCF7, TDP2, TDRD9, TFF3, TIAM1, TIMM8B, TIMP2, TLR5, TMA7, TMCO1, TMEM126A, TMEM154, TMEM167A, TMEM256, TMEM43, TMX1, TNFAIP6, TNFRSF17, TNFRSF21, TPST1, TRAK1, TRERF1, TRIM24, TSHZ1, TSPAN13, TXK, TXN, TXNDC17, TXNDC9, TXNL1, TYW1, UBALD1, UBL5, UCP2, UQCRQ, USP22, USP8, UTRN, VAMP2, VAMP5, VPS37C, WASHC2A, WASHC4, WDR11, WDR47, WDR89, XYLT1, YTHDC2, ZBTB11, ZDHHC19, ZFHX3, ZFP36L2, ZMIZ1, ZMYND8, ZNF281, ZNF574, ZNHIT3

Column: peerj-13-20499-s005.xlsx-Sheet1-Gene; peerj-13-20499-s006.xlsx-Sheet1-Gene
Genes (168): ACTN4, ACTR6, AIDA, ALG13, ANAPC10, ANKIB1, ANXA1, AP1S2, ARB2A, ARV1, ATG5, ATP5PF, ATP5PO, ATP6V1G1, CALCOCO1, CASP3, CCDC14, CD48, CGRRF1, CHMP5, CIAO2A, CIC, CKS2, CLDND1, CMC2, COMMD3, COMMD6, COMMD8, COPS4, COPS5, COQ5, COX6C, COX7A2, COX7A2L, COX7B, COX7C, COXFA4, CRBN, CRTC2, DBI, DCTN6, DCUN1D4, DCUN1D5, DGCR2, DPH5, DPM1, DPY30, DYNLT2B, EEF1B2, EEF1E1, EFR3A, EIF3E, EPS15L1, ERH, EVI2A, FBRS, FBXO4, GEMIN2, GEMIN6, GLRX, GMFB, GNL3, GON7, GPR65, HAT1, HINT1, HSPA14, IAH1, ITGA5, KBTBD8, KLHL9, KMT2B, KRCC1, LPAR6, LSM1, LSM3, MAP1S, MBNL2, MCEE, MDH1, MED12, METTL5, MIS18BP1, MKKS, MSMO1, MTHFD2, MYNN, NDUFA6, NDUFB2, NDUFB3, NDUFS4, NIFK, NMD3, NOC3L, OSTC, PDCD10, PEX2, PHF5A, PI4K2B, PIGK, POLR2A, PPA2, PPIL3, PSMA2, PSMA3, PSMA4, PSMA6, PSMC2, PSMC6, RBIS, RBX1, REXO1, RFX1, RFX7, RIPOR1, RLIG1, RSBN1, RSL24D1, RTRAF, RWDD1, SAR1B, SARNP, SCOC, SEC11C, SF3B6, SH2D3C, SLC35A1, SLC4A7, SLIRP, SMIM30, SNRPG, SNX4, SS18L2, SUB1, SUZ12, TACC3, TAX1BP1, TFRC, TLN1, TM9SF1, TMA7, TMCO1, TMEM126A, TMEM126B, TMEM14C, TMEM41B, TMEM50B, TMX1, TOMM6, TOMM7, TXNDC17, UBE2N, UBL3, UPF1, UQCRQ, VAMP7, VBP1, VPS29, WASHC3, WASL, ZBTB33, ZMYND11, ZNF22, ZNF280D, ZNF322, ZNF613, ZNF816, ZNHIT3

Column: peerj-13-20499-s007.xlsx-vennData-Genes_in_Red_DEGs
Genes (34): CASP3, CKS2, COMMD6, COX7A2, COX7B, COX7C, COXFA4, DBI, EVI2A, GMFB, GPR65, HAT1, HINT1, LPAR6, LSM3, NDUFB3, NDUFS4, PDCD10, PHF5A, PSMA2, PSMA6, RBX1, RSL24D1, RWDD1, SLIRP, SNRPG, SUB1, TMA7, TMCO1, TMEM126A, TMX1, TXNDC17, UQCRQ, ZNHIT3

Column: peerj-13-20499-s010.xlsx-0_filter-Tag
Genes (649): AAK1, ABCB1, ABCD1, ABHD3, ACLY, ACSL3, ADAM10, ADI1, ADNP, ADORA3, ADRA2C, AGAP1, AGAP6, AHSP, AIM2, ALOX15, ANAPC7, ANKHD1, ANKRD22, ANKRD9, ANP32A, ANXA3, ANXA7, APOBEC3A, APP, ARG1, ARHGAP11A, ARHGAP17, ARHGAP25, ARHGAP32, ARID1A, ARK2C, ARL4A, ARMC8, ARMCX3, ASCC3, ATN1, ATP2A2, ATP2B1, ATP2C1, ATP5F1E, ATP5IF1, ATP5MG, ATP5MJ, ATP6AP2, ATP6V1A, ATXN2L, AUTS2, AXIN2, BAG3, BATF2, BCL2, BCL2A1, BCL9L, BCOR, BHLHE40, BLOC1S1, BLVRB, BMX, BOLA2, BRD1, BRD10, C12orf57, C1orf56, CA1, CA2, CACNA1E, CACNA1I, CACNA2D3, CACNG6, CALHM6, CAMK1G, CAMP, CAMSAP1, CAPRIN1, CARD14, CARS2, CASTOR1, CBX3, CCDC167, CCL23, CCL3L3, CCNG2, CCNT2, CCR3, CCZ1B, CD163, CD164, CD3E, CD4, CD52, CD74, CD9, CDC42BPB, CDK11B, CDKAL1, CDKN1C, CEP68, CHST7, CKS2, CLASP2, CLCN6, CLEC4D, CLINT1, CLSTN1, CLUH, CMBL, CMTM2, CNIH4, CNOT3, CNTRL, COG3, COMMD6, COPS2, COX14, COX6A1, COX6C, COX7A2, COX7B, COX7C, COXFA4, CPA3, CRACDL, CRAMP1, CREBBP, CSF2RB, CST7, CSTA, CTCF, CTNNA1, CTR9, CX3CR1, CXCL8, CXCR2, CXCR4, CYSTM1, CYTH3, DAPK1, DBI, DCAF7, DCANP1, DCK, DDX10, DDX5, DEFA4, DENND11, DENND6B, DHX9, DIP2A, DMXL2, DNAJC24, DNAJC25-GNG10, DNMT1, DOCK10, DOCK8, DOCK9, DOP1B, DPYSL2, DPYSL5, DVL3, DYRK1A, EAPP, EBF1, EDEM3, EID2, ELANE, ELAVL3, EMB, ENG, ENOPH1, EP300, EP400, EPB41, EPB41L3, EPHB1, ERGIC2, ETS1, EVI2A, EXD2, FAM50B, FAR1, FBXO34, FCGBP, FCRL3, FCRL6, FECH, FEZ1, FMNL1, FNBP1, FOS, FOXJ3, FOXK1, FPR2, FUBP3, GABPA, GADD45GIP1, GALNT10, GALNT14, GATA2, GATAD2B, GBE1, GBF1, GFUS, GIMAP2, GIT2, GNAQ, GNG11, GNG2, GOLM2, GORASP2, GPR65, GPR68, GSAP, GSE1, GSTM1, H2AC20, H2AJ, H3C13, H3C4, HAT1, HBD, HBE1, HDC, HDGFL2, HEATR5B, HERC3, HINT1, HIP1, HIVEP1, HIVEP3, HM13, HMOX1, HNRNPCL2, HNRNPF, HNRNPH1, HNRNPK, HNRNPM, HNRNPR, HOXC10, HP, HPN, HPS3, HSP90AB1, IARS1, IARS2, IDO1, IER5, IFI27, IFI27L2, IFT70A, IGFBP1, INPP5B, IREB2, IRF2, IRS2, ITGA4, ITLN1, ITPRID2, JAK1, JAK3, JCHAIN, JMJD1C, JUP, KAT6B, KATNBL1, KAZN, KCNG4, KCTD7, KDM5C, KIDINS220, KIF27, KIFAP3, KIFC3, KIR2DL4, KLC3, KLF13, KLF4, KRT3, LAMP5, LARP1, LARP4, LBR, LCN2, LENG8, LGALS3, LGALS9, LILRA1, LILRA5, LONRF1, LPAR6, LPIN1, LPIN2, LRATD2, LRCH3, LRRC8C, LSM3, LSM6, LSP1, LY96, LYPD2, LYSMD3, MAFB, MAGEE1, MAN1C1, MAP2K1, MAP3K8, MAP7, MAPK7, MARCKSL1, MAT2B, MAZ, MCEMP1, MCTS1, MECP2, MICAL2, MID1IP1, MIDEAS, MLLT10, MORC3, MOSPD3, MPEG1, MPLKIP, MPZL1, MROH8, MSANTD2, MSN, MTCL2, MTHFSD, MTM1, MTMR12, MTSS1, MUC6, MYADM, MYC, MYH9, MYL4, MYL9, MYOF, NAA38, NAAA, NBPF14, NCAPD2, NCOA6, NCOR1, NCOR2, NCR3, NDUFB3, NDUFS4, NELL2, NENF, NFYA, NLRP1, NME2, NNT, NOD2, NOLC1, NQO2, NR1D1, NR2C2, NRSN2, NUDT9, NUP153, NUP160, NUP62, NUP93, NXT2, OAS2, OLFM4, OLIG1, OLIG2, OPLAH, OPN3, OR51S1, ORM1, OSBPL10, OSBPL9, OSM, OTUD4, P2RY10, P2RY2, PACS1, PACSIN1, PCNX4, PDCD10, PDE3B, PDE7A, PDK1, PDPK1, PECAM1, PELI1, PET100, PFDN5, PHF5A, PHLDB1, PID1, PIK3CB, PJA1, PKP2, PLAGL1, PLAGL2, PLEK2, PLXNC1, PNMA1, POLR2A, PON2, POTEE, PPBP, PPDPF, PPP1R9B, PPP2CB, PRAG1, PRDM8, PRDX4, PRF1, PRKCH, PRNP, PROS1, PROSER1, PRRC2C, PSMA6, PSMC4, PTGDR, PTGDR2, PTGDS, PTGER4, PTMA, PTPN12, PTPN2, PTPRC, PTRHD1, PURA, QKI, QSOX2, RAB33B, RAB5A, RABGEF1, RANGRF, RAP1GAP2, RASGRP4, RAVER1, RB1, RBM26, RBX1, RCAN1, RECK, RELA, RETN, RGL4, RGPD8, RIN2, RNASEH2B, RNASEH2C, RNF146, ROCK1, ROPN1B, ROPN1L, RPAP1, RPRD1B, RREB1, RRP1B, RRS1, RSBN1L, RSL24D1, RSPH3, RTF1, RTL8B, RTN1, RTN4, RUNX2, RUNX3, RWDD1, S100A12, S100A8, S100P, S1PR1, SBF2, SCAF1, SCAF4, SCAF8, SCRN1, SCX, SDCBP, SERPING1, SF1, SF3A1, SF3B2, SGK1, SH2B3, SHTN1, SIAH1, SIDT1, SIMC1, SLBP, SLC15A4, SLC25A43, SLC26A8, SLC29A1, SLC33A1, SLC35E3, SLC39A11, SLC39A6, SLC43A3, SLC45A3, SLC4A1AP, SLC4A2, SLC71A1, SLFN5, SLIRP, SLITRK1, SLPI, SMARCD3, SMC3, SMIM1, SNRPG, SNTA1, SNX1, SNX30, SORL1, SP2, SPATA2L, SPCS3, SPG21, SPON2, SPP1, SRSF11, SRSF4, SSBP3, ST3GAL4, ST6GAL1, STAM, STK35, STOM, STPG3, STT3A, STT3B, STXBP3, SUB1, SUMO1, SUN1, SUPT6H, SWAP70, SYP, TAF1, TAF2, TAF4, TAF6, TAMM41, TCF7, TCF7L2, TDP2, TDRD9, TERF2, TFCP2, TGM3, TIAM1, TIMM8B, TIMP2, TLR1, TLR5, TMA7, TMED10, TMEM126A, TMEM131, TMEM154, TMEM167A, TMEM209, TMEM217, TMEM256, TMEM43, TMEM94, TMOD2, TNFAIP6, TNFAIP8, TNFRSF17, TNFRSF21, TNIK, TOMM7, TP53BP1, TRAF6, TRAK1, TRAK2, TRAM2, TRAPPC5, TRIM24, TRIM5, TRIM51, TSHZ1, TSPAN13, TSPAN2, TTF2, TTYH1, TUBA3D, TUT4, TXK, TXN, TXNDC17, TXNDC9, TXNL1, TYW1, UBA5, UBALD1, UBL5, UCHL5, UCP2, UQCRQ, USP22, USP34, USP8, UST, UTRN, VAMP2, VAMP5, VHL, VPS37C, WASHC2A, WASHC4, WBP11, WDR11, WDR37, WDR45B, WDR47, WDR89, WRNIP1, XYLT1, YOD1, YTHDC2, YTHDF2, YWHAE, ZBED4, ZBTB11, ZBTB16, ZC3H4, ZC3H7A, ZCCHC14, ZCCHC8, ZDHHC19, ZEB2, ZFAND5, ZFHX3, ZFP36L2, ZMIZ1, ZMYND8, ZNF207, ZNF274, ZNF281, ZNF333, ZNF574, ZNF609, ZNHIT3

Column: peerj-13-20499-s011.xlsx-Sheet1-Gene
Genes (192): AFF4, AGAP6, ALS2, ANKHD1, ANXA7, APP, ARHGAP25, ARIH1, ARMC8, ASCC3, ATP2A2, ATP2C1, ATP5MF, BCOR, BPTF, BRD1, BRD10, BTG1, CABLES2, CAMSAP1, CAPRIN1, CCNK, CELF1, CITED2, CNTRL, COX6A1, CRAMP1, CREBBP, CSRNP2, CTDSP2, CTR9, CXCR4, CYTH3, DAPK1, DDX10, DDX47, DET1, DHX9, DKC1, DOCK10, DPYSL2, DVL3, EID2, ELOB, EMC6, EP300, EP400, EPB41L3, EXD2, FAM50B, FNBP1, FOS, FOXJ3, FPR2, GALNT10, GEMIN5, GIT2, GLB1, GNAQ, GPBP1L1, GRAMD4, HAX1, HEATR5B, HERC3, HIVEP1, HNRNPD, HNRNPF, HNRNPK, HNRNPR, HPS3, IARS1, IARS2, IDE, IER5, IFI27L2, ING4, JAK1, KIFBP, KLF13, KLF4, KLHL6, LPIN2, MAP2K1, MARS2, MAT2B, METAP1, MICOS13, MIDEAS, MIEN1, MTO1, MYC, MYL6B, NAA38, NCOA6, NFYA, NNT, NOAZFP, NOLC1, NR2C2, NREP, NSUN2, NUDT9, NUP153, NUP160, OAS2, OPN3, OSBPL9, PET100, PHF3, PID1, PIK3CB, PJA1, PLAGL1, PNMA1, POLR2B, PRDX4, PROSER1, PRPF38A, PRRC2C, QSOX2, RASSF5, RBL2, RBM12, RBM26, RCSD1, RECK, RPRD1B, RRP1B, RRS1, RSPH3, SCAF8, SDCBP, SEC23B, SF3A1, SGK1, SH2B3, SIDT1, SIMC1, SLBP, SLC23A2, SLC25A43, SLC35E3, SLC39A11, SLC39A6, SLC4A1AP, SLC71A1, SNTA1, SNX1, SNX30, SRSF4, STAM, SUN1, SWAP70, SYNCRIP, TAF4, TENT4A, TFCP2, TGIF1, TIMP2, TMEM131, TMEM43, TP53BP1, TRAF6, TRAK1, TRAM2, TRIM5, TTF1, TUT4, TXK, UBA5, USP22, USP34, WBP1L, WDR1, WDR11, WDR37, WDR45B, WDR47, WRN, WRNIP1, XBP1, YTHDF2, ZBED4, ZC3H4, ZC3H7A, ZCCHC14, ZCCHC8, ZMIZ1, ZMYND8, ZNF207, ZNF224, ZNF274
